Paper: PMC12859036
Source: Rummagene, which extracts columns of genes from supplementary tables. Genes are given as human symbols even where the study used another organism, and not in the table's order.

Column: 41431_2025_1860_MOESM2_ESM.xlsx-Sheet1-SI_Table_2_All_genes_searched
Genes (487): AARS2, ABAT, ABCB6, ABCB7, ACAD9, ACADM, ACADS, ACADSB, ACADVL, ACAT1, ACAT2, ACO2, ACSL4, AFG2A, AFG3L2, AGK, AIF1, AIF1L, AIFM1, AIFM2, AIFM3, AK2, ALAS2, ALDH18A1, ALDH1B1, ANO10, APOE, APOO, APTX, ATAD3A, ATAD3B, ATP5F1A, ATP5F1B, ATP5F1C, ATP5F1D, ATP5F1E, ATP5MC1, ATP5MC2, ATP5MC3, ATP5ME, ATP5MF, ATP5MG, ATP5MGL, ATP5MK, ATP5PB, ATP5PD, ATP5PF, ATP5PO, ATPAF1, ATPAF2, BCAN, BCS1L, BDH1, BOLA1, BOLA2, BOLA3, BTD, C19orf12, C1QBP, C2orf69, CA5A, CARS2, CDC42BPB, CEP89, CHCHD10, CHKB, CISD2, CLPB, CLPP, CLPX, CMPK2, COA1, COA3, COA4, COA5, COA6, COA7, COA8, COASY, COQ2, COQ4, COQ5, COQ6, COQ7, COQ8A, COQ8B, COQ9, COX10, COX11, COX14, COX15, COX16, COX17, COX18, COX19, COX20, COX4I1, COX4I2, COX5A, COX5B, COX6A1, COX6A2, COX6B1, COX6B2, COX6C, COX7A1, COX7A2, COX7B, COX7B2, COX7C, COX8A, COXFA4, CPT1A, CPT2, CRAT, CRLS1, CTBP1, CYC1, CYCS, CYP24A1, D2HGDH, DARS1, DARS2, DCC, DGUOK, DHTKD1, DIABLO, DIAPH1, DLAT, DLD, DLST, DNA2, DNAJC19, DNAJC30, DNM1L, DNM2, DTD1, DYM, EARS2, ECHS1, ECSIT, ELAC2, EPHX1, ERAL1, ERCC6L2, ERMAP, ETFA, ETFB, ETFDH, ETHE1, FA2H, FARS2, FASTKD2, FBP2, FBXL4, FDX2, FDXR, FGF12, FH, FLAD1, FOXRED1, FXN, G6PC1, GATB, GATC, GATM, GDAP1, GFER, GFM1, GFM2, GLRX5, GLUD1, GTPBP3, GUF1, HADH, HADHA, HADHB, HARS2, HCCS, HIBCH, HLCS, HMGCL, HMGCS2, HPDL, HSD17B10, HSPA9, HSPD1, HSPE1, HTRA2, HTT, IARS1, IARS2, IBA57, IDH1, IDH3A, IDH3B, IER3IP1, ISCA1, ISCA2, ISCU, KARS1, KIF5A, L2HGDH, LACTB, LARS1, LARS2, LETM1, LIAS, LIG3, LIPT1, LIPT2, LONP1, LRPPRC, LYRM4, LYRM7, MAPT, MARS2, MCAT, MCCC1, MDH2, MECR, MFF, MFN1, MFN2, MGME1, MICOS13, MICU1, MICU2, MIEF2, MIPEP, MPC1, MPV17, MRM2, MRPL12, MRPL3, MRPL39, MRPL40, MRPL44, MRPL47, MRPS14, MRPS16, MRPS2, MRPS22, MRPS23, MRPS25, MRPS28, MRPS34, MRPS7, MSTO1, MT-ATP6, MT-ATP8, MT-CO1, MT-CO2, MT-CO3, MT-CYB, MT-ND1, MT-ND2, MT-ND3, MT-ND4, MT-ND4L, MT-ND5, MT-ND6, MTFMT, MTHFD1, MTHFR, MTO1, MTPAP, MTRFR, NADK2, NARS2, NAXD, NAXE, NDUFA1, NDUFA10, NDUFA11, NDUFA12, NDUFA13, NDUFA2, NDUFA3, NDUFA5, NDUFA6, NDUFA7, NDUFA8, NDUFA9, NDUFAB1, NDUFAF1, NDUFAF2, NDUFAF3, NDUFAF4, NDUFAF5, NDUFAF6, NDUFAF7, NDUFAF8, NDUFB1, NDUFB10, NDUFB11, NDUFB2, NDUFB3, NDUFB4, NDUFB5, NDUFB6, NDUFB7, NDUFB8, NDUFB9, NDUFC1, NDUFC2, NDUFS1, NDUFS2, NDUFS3, NDUFS4, NDUFS5, NDUFS6, NDUFS7, NDUFS8, NDUFV1, NDUFV2, NDUFV3, NES, NFS1, NFU1, NNT, NSUN3, NUBPL, OGDH, OPA1, OPA3, OXA1L, OXCT1, PAM16, PANK2, PARL, PARS2, PC, PCK2, PDE12, PDHA1, PDHB, PDHX, PDK1, PDK2, PDK3, PDK4, PDP1, PDP2, PDPR, PDSS1, PDSS2, PET100, PET117, PIGR, PITRM1, PLA2G6, PMPCA, PMPCB, PNPLA4, PNPLA8, PNPT1, POLE4, POLG, POLG2, POLRMT, POP1, PPA2, PPARGC1A, PPOX, PRICKLE3, PROK1, PRORP, PTCD1, PTCD3, PTRH2, PUS1, PYCR1, QRSL1, RARS2, RMND1, RNASEH1, ROBO3, RRM2B, RTN4IP1, SACS, SAMHD1, SARS2, SCO1, SCO2, SDHA, SDHAF1, SDHAF2, SDHAF3, SDHAF4, SDHB, SDHC, SDHD, SECISBP2, SEPSECS, SERAC1, SFXN4, SLC13A3, SLC13A5, SLC19A2, SLC19A3, SLC22A5, SLC25A1, SLC25A10, SLC25A12, SLC25A13, SLC25A19, SLC25A20, SLC25A21, SLC25A22, SLC25A24, SLC25A26, SLC25A3, SLC25A32, SLC25A36, SLC25A38, SLC25A4, SLC25A40, SLC25A42, SLC25A46, SLC33A1, SLC39A8, SLC44A1, SLC52A2, SLC52A3, SLC7A14, SPG7, SRRT, SSBP1, STAT2, STXBP1, SUCLA2, SUCLG1, SUCLG2, SURF1, TACO1, TAMM41, TANGO2, TARS2, TEFM, TFAM, TIMM22, TIMM44, TIMM50, TIMM8A, TIMMDC1, TK2, TMEM126A, TMEM126B, TMEM65, TMEM70, TOMM70, TOP3A, TP53, TPK1, TRAK1, TRAP1, TRIT1, TRMT10C, TRMT5, TRMU, TRNT1, TSFM, TTC19, TUFM, TWNK, TXN2, TYMP, UQCC1, UQCC2, UQCC3, UQCR10, UQCR11, UQCRB, UQCRC1, UQCRC2, UQCRFS1, UQCRH, UQCRQ, VARS2, VPS13C, WARS2, WFS1, XPNPEP3, XRCC4, YARS2, YME1L1

Column: 41431_2025_1860_MOESM3_ESM.xlsx-Variant_Positions-Unnamed_1
Genes (30): ACAD9, ACADM, ACADSB, AFG3L2, AK2, CDC42BPB, COA8, CPT2, DGUOK, DLAT, DNA2, FGF12, FH, HSPA9, MDH2, MFF, MICU2, MTO1, NDUFS1, OPA1, PARS2, POLRMT, SDHD, SLC25A19, SLC25A42, SPG7, TRNT1, UQCRFS1, VARS2, VPS13C
